Paper: PMC10701654
Gene lists read by software from the paper's tables and supplementary files (Rummagene). Names were converted to human gene symbols, whatever the organism studied; row order is not kept.

Column: cancer_v9i1e45145_app2.docx-0-
Caption: Studies were selected by searching MEDLINE, CINAHL, and Scopus using the search strategies in **Multimedia Appendix 2**
Genes (19): RPS21, RPS19, RPS15, RPS17, RPS18, RPS16, RPS25, RPS24, RPS23, RPS13, RPS27, RPS29, FAU, RPS26, PSMD1, RPS20, HTR1E, RPS28, RPS5
